Paper: PMC4267302
Gene lists read by software from the paper's tables and supplementary files (Rummagene). Names were converted to human gene symbols, whatever the organism studied; row order is not kept.

Column: 64_282.nxml--QTL
Caption: All QTLs detected are listed in **Table 4**  QTLs identified for yield-related traits in the F2:3 mapping population derived from MJ0004-6 × R18500DF1DF2DMSF1SF2SF3PN1PN2SW1SW2
Genes (6): APP DMPK SF1 SRSF1 YTHDF1 YTHDF2
